Source: Rummagene, which extracts columns of genes from supplementary tables. Genes are given as human symbols even where the study used another organism, and not in the table's order.

Genes (14): RPS17, RPS13, RPS21, RPS26, PSMD1, RPS16, RPS19, RPS18, RPS25, RPS5, RPS15, RPS23, RPS20, RPS24
Column: CL2-21-e70023-s005.docx-0-

Paper: PMC11976665
